Paper: PMC6231216
Gene lists read by software from the paper's tables and supplementary files (Rummagene). Names were converted to human gene symbols, whatever the organism studied; row order is not kept.

Column: ijbsv14p1859.nxml--Gene_name
Caption: of β-actin was used as normalization control. Sequences of primers are listed in Table **1**  Sequences of primers for quantitative real-time PCRβ-actinRIF1MYCCDK2CDK4CCND1PARP1LIG4
Genes (7): CCND1 CDK2 CDK4 LIG4 MYC PARP1 RIF1
